Paper: PMC10158778
Source: Rummagene, which extracts columns of genes from supplementary tables. Genes are given as human symbols even where the study used another organism, and not in the table's order.

Column: MOL2-17-747-s001.xlsx-Sheet1-Unnamed_6
Caption: corresponding cultures, however, showed an identical set of somatic mutations (Fig. 1E and Table **S2**)  Table S2. List of somatic mutations identified in tumor tissue and tumor‐derived cells  Click here for additional data file
Genes (10): CBFA2T3, ERBB4, HOXA9, NSD3, PPP2R1A, SMARCA4, TFG, TMPRSS2, TP53, WIF1
